Paper: PMC12837918
Source: Rummagene, which extracts columns of genes from supplementary tables. Genes are given as human symbols even where the study used another organism, and not in the table's order.

Column: behavsci-16-00078.nxml-Table_A1-Grade; behavsci-16-00078.nxml-Table_1-Grade; behavsci-16-00078.nxml-Table_2-Grade; behavsci-16-00078.nxml-Table_3-Grade
Genes (7): WHR1 GPANK1 BAG6 C6orf47 CLIC1 PRB3 MSH5
